Paper: PMC10138267
Source: Rummagene, which extracts columns of genes from supplementary tables. Genes are given as human symbols even where the study used another organism, and not in the table's order.

Column: pcbi.1009806.s015.xlsx-Table_S4_GWAS_studies-Candidate_causal_genes
Caption: list of all GWAS used, along with their candidate causal genes is provided in **S4 Table**  GWAS Studies.(XLSX)  Click here for additional data file
Genes (70): ABCB4 ACAD10 ASZ1 ATP1B2 BNC2 BTNL2 CEBPE CELF2 CEP68 CFLAR CFTR CHRNA3 CHRNB4 CLPTM1L CRTC1 DBNDD1 DDX1 DNAH11 DTNBP1 ECRG4 ESR1 EXOC2 FADS1 FGFR2 GALNT14 GATA3 GPRC5A GRAMD1B GREM1 GSDMB GUCY2F HAO1 HELQ HLA-DQB1 HLA-DRB1 HNF1B IL18R1 JARID2 KIF1B KRIT1 LCORL LTA4H MAD1L1 MECOM MLLT10 NIPAL3 NRG1 NSF PAX8 PHLDB1 POLR1H PTHLH RHOBTB2 RNASET2 RORA RTTN SH2B3 SMG6 ST7L STN1 TACC3 TCF3 TDP1 TOX3 TP53 TP63 TSBP1 TTC22 TYR WSB1

Column: pcbi.1009806.s015.xlsx-Table_S4_GWAS_studies-Unnamed_3
Caption: list of all GWAS used, along with their candidate causal genes is provided in **S4 Table**  GWAS Studies.(XLSX)  Click here for additional data file
Genes (60): ABCB1 ADH1B ADH7 AHI1 ALDH2 ATG5 BAIAP2L1 BAK1 BMF BTN3A1 CCDC170 CDH1 CHRNA5 CLPTM1L DLG2 EPB41L4A ESR1 ETS1 EXOC1 FARP2 FOXP1 FRY GATA3 GLI2 GLRX5 GRIK1 GSDMB HLA-B HLA-DQA1 HLA-DQB1 HLA-DRA HLA-F HOXD3 IKZF2 JADE2 JAK2 LRFN2 MCPH1 MECOM MGST1 MLLT10 NCR3 OCA2 ODF1 PLCE1 PLEKHG6 POU5F1B RPS18 SCARB1 SPIRE2 SSPN ST6GAL1 TOX3 TP63 TTC28 TTC33 TYR WAC WNK1 ZFP64

Column: pcbi.1009806.s015.xlsx-Table_S4_GWAS_studies-Unnamed_4
Caption: list of all GWAS used, along with their candidate causal genes is provided in **S4 Table**  GWAS Studies.(XLSX)  Click here for additional data file
Genes (56): ABHD8 ADH1B AIF1 AKT3 ASH1L BABAM1 BAK1 BARX1 BCAR1 CASP8 CCDC170 CCHCR1 CEBPE CHMP4B CHRNA3 CLDN11 CLPTM1L CRTC1 EPAS1 FLACC1 GRAMD1B HLA-DPB1 HLA-DQA1 HLA-DRA IRF4 KITLG LHPP LMF1 LPP MAP3K1 MIPEP MRPS22 MTAP MYNN NFIX NTN4 PAX8 PCNX2 PDE4D POLR1H POU2AF1 POU5F1B SH2B3 SOX4 SRCAP SREBF1 TCN2 TNFRSF19 TOX3 TRPS1 TYR XBP1 ZBTB16 ZFAND1 ZNF184 ZNF606

Column: pcbi.1009806.s015.xlsx-Table_S4_GWAS_studies-Unnamed_5
Caption: list of all GWAS used, along with their candidate causal genes is provided in **S4 Table**  GWAS Studies.(XLSX)  Click here for additional data file
Genes (51): ADGRV1 AHR BABAM1 CASP8 CBFA2T2 CDH1 CDKN2C CHRNB4 CIITA CLPTM1L CSNK1A1 CXCR5 DTNB EIF2AK4 ELK3 FAS FOXP1 FOXP4 FRY GAB2 HBS1L HEATR3 HLA-DQA1 HLA-DQB2 HLA-DRA HOXD3 IFNL3 LRRC31 MKLN1 MTAP NHS NR5A2 OCA2 P3H2 POU2F2 PRKAA1 PYGL RAD51B RANBP9 RSBN1 RUNX1 SEC61G SIDT1 SMARCD3 ST3GAL6 SYNE2 TERT TP53 TRMO TYR ZBTB16

Column: pcbi.1009806.s015.xlsx-Table_S4_GWAS_studies-Unnamed_6
Caption: list of all GWAS used, along with their candidate causal genes is provided in **S4 Table**  GWAS Studies.(XLSX)  Click here for additional data file
Genes (49): ACOXL ADAMTS7 AHI1 AKT3 ALDH1A2 ATM ATP11A BACH2 BAK1 BCL2 CBFA2T2 CCDC170 CCNE1 CDH3 CDKN2A CHRDL2 DAZL DTWD1 EIF2S2 FOXP1 GIPR HAL HAP1 HLA-DQA1 HOXD3 INTS10 KITLG MICA MLLT10 MUC21 MYH7B MYNN PLCE1 PRLHR RGS17 SBNO2 SCGN SEC61G SKAP1 SSPN STING1 TBPL1 TBX3 TP53 TUBB VTI1A WNK1 XPA ZNF492

Column: pcbi.1009806.s015.xlsx-Table_S4_GWAS_studies-Unnamed_7
Caption: list of all GWAS used, along with their candidate causal genes is provided in **S4 Table**  GWAS Studies.(XLSX)  Click here for additional data file
Genes (48): ABHD8 ANP32A APOBEC3A ARFRP1 ARID5B ATP11A BLK BRCA2 CASP8 CBFA2T2 CBX7 CHRNA3 CLPTM1L EGFR EPB41L1 ETFA FOXP1 GATA3 HEY2 HLA-C HLA-DQA1 HLA-DQA2 HLA-DQB1 HNF1A ITPR2 JADE2 KRTCAP2 MARK3 MBIP MTAP MTMR11 MYH7B NCK1 NRG1 PITX1 PKN1 POLR1H POM121L2 PTPN2 RPP40 SEC61G SKAP1 STN1 TERT TEX14 TIPARP TYR UQCC2

Column: pcbi.1009806.s015.xlsx-Table_S4_GWAS_studies-Unnamed_8
Caption: list of all GWAS used, along with their candidate causal genes is provided in **S4 Table**  GWAS Studies.(XLSX)  Click here for additional data file
Genes (44): ARHGAP6 ATM BRIP1 CCDC88C CDKN2B CHEK2 CHMP2B CHRNB4 COL11A2 CYP19A1 DMRT1 DNAH11 EOMES ETFA FGF10 GDF7 GFI1B HAL HLA-DRA HLA-F IPCEF1 LGR6 LPP MPZL3 MXRA8 MYC NRG1 NTN4 OR2B2 PDS5B PIP4K2A PLIN3 PSCA RAB5IF RALY RUNX1 SLC22A2 TERT TIPARP TIPIN TP53 TP63 TRPC4AP TYR

Column: pcbi.1009806.s015.xlsx-Table_S4_GWAS_studies-Unnamed_9
Caption: list of all GWAS used, along with their candidate causal genes is provided in **S4 Table**  GWAS Studies.(XLSX)  Click here for additional data file
Genes (45): ADAMTS7 ARID5B BNC2 C6orf15 CCND1 CENPE CHMP4B CHRNA3 CPVL EOMES ERG FAM20C GABBR1 GSDMC HECTD4 HERC2 HLA-DRA IRF4 KIAA0930 KPNA4 MYC MYNN NEK10 PDX1 POLD3 PTHLH SKAP1 SLC14A1 SLC4A7 SMAD3 SP140 TERT THADA THBS3 TNXB TP53 TPPP TYR ULK4 UQCC1 USP28 ZEB2 ZNF184 ZNF365 ZNF638

Column: pcbi.1009806.s015.xlsx-Table_S4_GWAS_studies-Unnamed_10
Caption: list of all GWAS used, along with their candidate causal genes is provided in **S4 Table**  GWAS Studies.(XLSX)  Click here for additional data file
Genes (43): ACTRT3 ADH1B ARHGEF5 BACH2 BRCA2 CHMP4B CHRNA5 CHRNB4 CLUL1 COL23A1 CPSF2 CWC27 D2HGDH DCBLD1 EDN1 ELL2 EPB41L1 ETAA1 FOXE1 FOXP4 HEATR3 HLA-A IL13 IRF4 ITGA6 LDAH LRIG1 MSRA MTAP MTX1 MYEOV MYNN NUDT3 PBX2 PDS5B PIGU PIP4K2A PLEKHM1 RSPO1 SEC16A SKAP1 TERT WT1

Column: pcbi.1009806.s015.xlsx-Table_S4_GWAS_studies-Unnamed_11
Caption: list of all GWAS used, along with their candidate causal genes is provided in **S4 Table**  GWAS Studies.(XLSX)  Click here for additional data file
Genes (39): ABO AKAP6 BMF BNC2 BRCA2 C2orf80 CASP8 CD200 CHRNA5 DAZL DOCK8 DOK2 ESR1 FGF7 FLACC1 FOXP1 FTO HLA-DQB1 HLA-DRA HNF1B IKZF1 IQCJ-SCHIP1 KIAA0930 MCM3AP MICB NAT2 OCA2 PGBD1 PIGU POGLUT3 POLR2A PREP PREX1 PRSS55 TAB2 TET2 TIPARP UBAP2 ZNF184

Column: pcbi.1009806.s015.xlsx-Table_S4_GWAS_studies-Unnamed_12
Caption: list of all GWAS used, along with their candidate causal genes is provided in **S4 Table**  GWAS Studies.(XLSX)  Click here for additional data file
Genes (36): AHR BCAS1 BIK BPTF CNOT2 CPVL DAB2 DEF8 DOCK3 FAF1 HPGDS KLF2 KNL1 KRT8 MICA MICB MPZL2 MTMR3 OCA2 OR12D2 OR8U3 PEX14 PRKD2 PSCA RTEL1 SLC45A2 STK38L STRN TERT TRPC4AP TYRP1 VARS2 VTI1A ZBTB20 ZC3H11A ZSCAN23

Column: pcbi.1009806.s015.xlsx-Table_S4_GWAS_studies-Unnamed_13
Caption: list of all GWAS used, along with their candidate causal genes is provided in **S4 Table**  GWAS Studies.(XLSX)  Click here for additional data file
Genes (32): AHRR BACH1 BCAS4 BRCA2 C11orf21 CHRNB4 CLK3 CTSH DNMT3A DTNB FKBP5 FOXP1 HAUS6 HEATR3 HLA-E LPP LRRIQ4 MUC1 POU1F1 RAB5IF RAD51B RSPO1 RTEL1 SLC17A8 STN1 TCF7L2 TERT TFDP2 TRPA1 VTI1A WEE1 ZNF165

Column: pcbi.1009806.s015.xlsx-Table_S4_GWAS_studies-Unnamed_14
Caption: list of all GWAS used, along with their candidate causal genes is provided in **S4 Table**  GWAS Studies.(XLSX)  Click here for additional data file
Genes (29): ACTRT3 AHR AK5 ANKLE1 BLTP3A BNC2 BTNL2 CASP8 CCND1 CDKN2A CDKN2B DEFB121 DPF3 H1-1 HAO1 HNF1B MED13L POM121L2 PRTG RAVER2 RHOU RNF39 RPP40 SEC16A SMAD7 SSR3 TFF1 TRAK2 TRPS1

Column: pcbi.1009806.s015.xlsx-Table_S4_GWAS_studies-Unnamed_15
Caption: list of all GWAS used, along with their candidate causal genes is provided in **S4 Table**  GWAS Studies.(XLSX)  Click here for additional data file
Genes (25): BAZ1A FGFR2 GALK2 HLA-G HTR3B ID3 JRK KRT5 LRFN2 PLEKHM1 PLIN3 POT1 RALY RFWD3 RREB1 SMAD7 TERT TEX14 TGM3 TOX3 TSBP1 TYRP1 ULK4 WDR43 ZSCAN12

Column: pcbi.1009806.s015.xlsx-Table_S4_GWAS_studies-Unnamed_16
Caption: list of all GWAS used, along with their candidate causal genes is provided in **S4 Table**  GWAS Studies.(XLSX)  Click here for additional data file
Genes (25): ACVR1B AHNAK AKAP6 ATF7IP CPVL DMRT1 EBF1 FGF10 GABBR1 GPR143 HLA-A HLA-DQA1 HNF1B HNF4G IRF4 MAML2 MMP24OS NPIPB2 NRG1 OR2B2 RALY RFWD3 SLC44A4 SLC45A2 STN1

Column: pcbi.1009806.s015.xlsx-Table_S4_GWAS_studies-Unnamed_17
Caption: list of all GWAS used, along with their candidate causal genes is provided in **S4 Table**  GWAS Studies.(XLSX)  Click here for additional data file
Genes (25): ABO ADAMTS7 APOM ATP2B1 C2orf80 CBFA2T3 CCND1 CDKL2 CEP120 CYBRD1 CYP2A6 GGCX HERC2 KANK1 KLF5 MBNL1 MKLN1 MMP24OS MNS1 MPZL3 SPATA33 SPRY4 TERT TNXB VPS52

Column: pcbi.1009806.s015.xlsx-Table_S4_GWAS_studies-Unnamed_18
Caption: list of all GWAS used, along with their candidate causal genes is provided in **S4 Table**  GWAS Studies.(XLSX)  Click here for additional data file
Genes (24): BCL2L11 BNC2 CENPE CTXND2 FOXP4 GLI2 H2AC6 HERC2 HLA-DPB1 IRF4 KANSL1 LEF1 LRRC34 MDM4 MICB RGS22 SIDT1 SOX6 STN1 SUGCT TERT ZMIZ1 ZNF341 ZNF596

Column: pcbi.1009806.s015.xlsx-Table_S4_GWAS_studies-Unnamed_19
Caption: list of all GWAS used, along with their candidate causal genes is provided in **S4 Table**  GWAS Studies.(XLSX)  Click here for additional data file
Genes (23): AKAP12 BACH2 BRCA2 C6orf15 CCDC170 COPS2 CYP1B1 FERMT2 HLA-DQA1 IRF8 JAZF1 LTA MORN5 MRTFA NLRP12 NTN4 RGS22 RTEL1 SH2B3 SP3 UBAC2 VDR ZNRF3

Column: pcbi.1009806.s015.xlsx-Table_S4_GWAS_studies-Unnamed_20
Caption: list of all GWAS used, along with their candidate causal genes is provided in **S4 Table**  GWAS Studies.(XLSX)  Click here for additional data file
Genes (21): ACAD10 BACH2 BTN3A2 CAMK2D DDR1 DSTYK FAM227B FTO HLA-B HLA-C IRF4 MDM4 MED13L NOC2L PAX8 PPP1R18 SENP1 SPAG6 SYN2 TNS3 UCK2

Column: pcbi.1009806.s015.xlsx-Table_S4_GWAS_studies-Unnamed_21
Caption: list of all GWAS used, along with their candidate causal genes is provided in **S4 Table**  GWAS Studies.(XLSX)  Click here for additional data file
Genes (21): AFM AP3S2 BANK1 CCHCR1 CHRNA5 EXOC2 HEATR3 HLA-DQA1 HLA-DQA2 HLA-E KCNU1 LMO7 MLLT10 MPZL2 PIK3C2B RAC1 RALY SPSB2 TAFA5 TP53 ZNF276

Column: pcbi.1009806.s015.xlsx-Table_S4_GWAS_studies-Unnamed_22
Caption: list of all GWAS used, along with their candidate causal genes is provided in **S4 Table**  GWAS Studies.(XLSX)  Click here for additional data file
Genes (20): ACOXL ANKRD11 BMP5 BPTF CDKAL1 CHMP2B EMSY FOXP1 GABBR1 HNF1B IRF4 MCM3AP MKLN1 MUC22 MYC PSORS1C1 SLC24A4 TNS1 VTI1A ZNF165

Column: pcbi.1009806.s015.xlsx-Table_S4_GWAS_studies-Unnamed_23
Caption: list of all GWAS used, along with their candidate causal genes is provided in **S4 Table**  GWAS Studies.(XLSX)  Click here for additional data file
Genes (18): ACTRT3 ADD3 AK5 BCL2L11 CDKN2A CYP1B1 FOXP4 GIP HERC2 HLA-A MAGI3 MECOM RCC2 RHOU SLC25A44 TFEB TNFRSF13B ZNF311

Column: pcbi.1009806.s015.xlsx-Table_S4_GWAS_studies-Unnamed_24
Caption: list of all GWAS used, along with their candidate causal genes is provided in **S4 Table**  GWAS Studies.(XLSX)  Click here for additional data file
Genes (18): ACTR1B ATM BCAS4 BCKDHB BRCA2 CCDC71L DSTYK EOMES GPX6 H4C8 KRT5 MAST2 MORF4L1 PTPN14 SCAND3 TERT TPCN2 ZNF365

Column: pcbi.1009806.s015.xlsx-Table_S4_GWAS_studies-Unnamed_25
Caption: list of all GWAS used, along with their candidate causal genes is provided in **S4 Table**  GWAS Studies.(XLSX)  Click here for additional data file
Genes (17): BAZ1A BPIFB4 CCND2 CNBD2 DEF8 DNAJB4 FTO GRHL2 ITGA6 LMTK2 MPHOSPH6 PKNOX2 RPP40 TERT TMEM163 TRIM26 TSBP1

Column: pcbi.1009806.s015.xlsx-Table_S4_GWAS_studies-Unnamed_26
Caption: list of all GWAS used, along with their candidate causal genes is provided in **S4 Table**  GWAS Studies.(XLSX)  Click here for additional data file
Genes (17): BTNL2 CYP1B1 DRC4 FLACC1 HLA-B NCOA1 NCOA6 NOTCH4 PRTG RAPSN RGS17 SATB2 TERT TGM3 TMPRSS5 TP53 TPCN2

Column: pcbi.1009806.s015.xlsx-Table_S4_GWAS_studies-Unnamed_27
Caption: list of all GWAS used, along with their candidate causal genes is provided in **S4 Table**  GWAS Studies.(XLSX)  Click here for additional data file
Genes (17): BAG6 DCBLD1 DNAJB4 DTNB EFR3B GOLPH3L GPR37 LRRN2 MAP3K1 NEU1 NFS1 NKX2-3 RALY RFWD3 TP53 ZNF276 ZSCAN31

Column: pcbi.1009806.s015.xlsx-Table_S4_GWAS_studies-Unnamed_28
Caption: list of all GWAS used, along with their candidate causal genes is provided in **S4 Table**  GWAS Studies.(XLSX)  Click here for additional data file
Genes (15): ANXA9 APOM BCL2 COPS2 FTO HLA-DOB HLA-G MYO9B PIK3CD PRDM7 PTHLH SLC45A2 SMAD9 THNSL2 ZBTB38

Column: pcbi.1009806.s015.xlsx-Table_S4_GWAS_studies-Unnamed_29
Caption: list of all GWAS used, along with their candidate causal genes is provided in **S4 Table**  GWAS Studies.(XLSX)  Click here for additional data file
Genes (15): ADGRV1 ATF1 ATF7IP CIMAP1B ESR1 HLA-DPB1 LPP MICB RPP21 SLC22A3 TICAM1 TNXB TP53 TTC28 UBE2E2

Column: pcbi.1009806.s015.xlsx-Table_S4_GWAS_studies-Unnamed_30
Caption: list of all GWAS used, along with their candidate causal genes is provided in **S4 Table**  GWAS Studies.(XLSX)  Click here for additional data file
Genes (15): CERS2 CHRNA5 CNBD2 CYP2A6 FLACC1 GPR160 HERC2 HLA-DQB1 KDELR3 LRP1 MAP3K1 POU5F1 POU5F1B PPFIBP2 TERT

Column: pcbi.1009806.s015.xlsx-Table_S4_GWAS_studies-Unnamed_31
Caption: list of all GWAS used, along with their candidate causal genes is provided in **S4 Table**  GWAS Studies.(XLSX)  Click here for additional data file
Genes (13): B9D2 CHMP1A GNL1 HLA-DRB1 JAZF1 LRRN2 PARP1 PPARGC1B SUN2 ZNF184 ZNF322 ZNF512 ZWILCH

Column: pcbi.1009806.s015.xlsx-Table_S4_GWAS_studies-Unnamed_32
Caption: list of all GWAS used, along with their candidate causal genes is provided in **S4 Table**  GWAS Studies.(XLSX)  Click here for additional data file
Genes (14): ARPIN-AP3S2 BIK CDKAL1 FLACC1 H2BC13 HLA-DQA1 HLA-G MX2 PREX1 RESF1 RGS22 TTC28 ZFP36L1 ZNF276

Column: pcbi.1009806.s015.xlsx-Table_S4_GWAS_studies-Unnamed_33
Caption: list of all GWAS used, along with their candidate causal genes is provided in **S4 Table**  GWAS Studies.(XLSX)  Click here for additional data file
Genes (12): CABP7 CDKN2B MITF MORF4L1 OR14J1 PARD6B PDLIM5 PLA2G6 PTPN22 SUGCT TNRC6B ZBTB7B

Column: pcbi.1009806.s015.xlsx-Table_S4_GWAS_studies-Unnamed_34
Caption: list of all GWAS used, along with their candidate causal genes is provided in **S4 Table**  GWAS Studies.(XLSX)  Click here for additional data file
Genes (12): CDK10 CDKN2A CTLA4 NEK10 OR2J2 SLC24A5 TNRC6B TNS3 TOX2 UPK3A ZFP42 ZSCAN23

Column: pcbi.1009806.s015.xlsx-Table_S4_GWAS_studies-Unnamed_35
Caption: list of all GWAS used, along with their candidate causal genes is provided in **S4 Table**  GWAS Studies.(XLSX)  Click here for additional data file
Genes (11): ATM CDKN1A EP300 HYKK PLXNB2 SLC45A2 SMC2 SPG7 TRIM27 UQCC1 ZFPM1

Column: pcbi.1009806.s015.xlsx-Table_S4_GWAS_studies-Unnamed_36
Caption: list of all GWAS used, along with their candidate causal genes is provided in **S4 Table**  GWAS Studies.(XLSX)  Click here for additional data file
Genes (11): ADNP EBF1 HLA-A HLA-DQA1 IRF4 KATNA1 MYRF PPARGC1B SPG7 TERT ZC3H7B

Column: pcbi.1009806.s015.xlsx-Table_S4_GWAS_studies-Unnamed_37
Caption: list of all GWAS used, along with their candidate causal genes is provided in **S4 Table**  GWAS Studies.(XLSX)  Click here for additional data file
Genes (12): BMP4 CYP1B1 FHIP2B GMEB2 LMTK2 RIN3 SLC22A31 SPMIP7 SPRY4 TMEM170B TRIM26 ZSCAN16

Column: pcbi.1009806.s015.xlsx-Table_S4_GWAS_studies-Unnamed_38
Caption: list of all GWAS used, along with their candidate causal genes is provided in **S4 Table**  GWAS Studies.(XLSX)  Click here for additional data file
Genes (10): ANKRD11 BMP2 BRCA2 HLA-DOB KLF5 MFSD12 PPP4R3A SPINT2 ZNF311 ZNF726

Column: pcbi.1009806.s015.xlsx-Table_S4_GWAS_studies-Unnamed_39
Caption: list of all GWAS used, along with their candidate causal genes is provided in **S4 Table**  GWAS Studies.(XLSX)  Click here for additional data file
Genes (11): C13orf46 CCDC88B CTXND2 DCST2 HLA-DRA JDP2 KLK2 PNKD RBBP8 RPP21 SIPA1L3

Column: pcbi.1009806.s015.xlsx-Table_S4_GWAS_studies-Unnamed_40
Caption: list of all GWAS used, along with their candidate causal genes is provided in **S4 Table**  GWAS Studies.(XLSX)  Click here for additional data file
Genes (10): BTNL2 CFL1 CYP2A6 DEF8 ITGB8 LAMA5 SLC45A2 TET2 TOX3 ZNF728

Column: pcbi.1009806.s015.xlsx-Table_S4_GWAS_studies-Unnamed_41
Caption: list of all GWAS used, along with their candidate causal genes is provided in **S4 Table**  GWAS Studies.(XLSX)  Click here for additional data file
Genes (10): ADGRV1 ANXA13 ATAD5 BNC2 DNAH11 HNF1B MUC22 RHPN2 TP53 TSBP1

Column: pcbi.1009806.s015.xlsx-Table_S4_GWAS_studies-Unnamed_42
Caption: list of all GWAS used, along with their candidate causal genes is provided in **S4 Table**  GWAS Studies.(XLSX)  Click here for additional data file
Genes (9): EXO1 H2AC12 HIBADH HLA-DQB1 KCNN4 SBF2 SLC44A4 TERT THNSL2

Column: pcbi.1009806.s015.xlsx-Table_S4_GWAS_studies-Unnamed_43
Caption: list of all GWAS used, along with their candidate causal genes is provided in **S4 Table**  GWAS Studies.(XLSX)  Click here for additional data file
Genes (8): ACTRT3 CCNE1 FADS2 GPR37 LPP MSH5 RCC2 TLE4

Column: pcbi.1009806.s015.xlsx-Table_S4_GWAS_studies-Unnamed_44
Caption: list of all GWAS used, along with their candidate causal genes is provided in **S4 Table**  GWAS Studies.(XLSX)  Click here for additional data file
Genes (8): APOM BABAM1 COL4A2 FRMD4A LARP4B MX2 RFX6 TSPYL5

Column: pcbi.1009806.s015.xlsx-Table_S4_GWAS_studies-Unnamed_45
Caption: list of all GWAS used, along with their candidate causal genes is provided in **S4 Table**  GWAS Studies.(XLSX)  Click here for additional data file
Genes (8): BAG6 ELL FLACC1 PLA2G6 RIPK4 SPRY4 TBX3 ZMIZ1

Column: pcbi.1009806.s015.xlsx-Table_S4_GWAS_studies-Unnamed_46
Caption: list of all GWAS used, along with their candidate causal genes is provided in **S4 Table**  GWAS Studies.(XLSX)  Click here for additional data file
Genes (8): ATE1 B3GAT1 CDK10 COLEC10 HLA-DRB1 LAMC1 MICB PPARGC1B

Column: pcbi.1009806.s015.xlsx-Table_S4_GWAS_studies-Unnamed_47
Caption: list of all GWAS used, along with their candidate causal genes is provided in **S4 Table**  GWAS Studies.(XLSX)  Click here for additional data file
Genes (8): CCND1 HLA-C KRT5 MITF MRTFA RAET1L TMBIM1 ZMIZ1

Column: pcbi.1009806.s015.xlsx-Table_S4_GWAS_studies-Unnamed_48
Caption: list of all GWAS used, along with their candidate causal genes is provided in **S4 Table**  GWAS Studies.(XLSX)  Click here for additional data file
Genes (7): C6orf15 CDKN1B CNTNAP1 EDNRB FOXD3 HLA-DQA1 ZBTB7B

Column: pcbi.1009806.s015.xlsx-Table_S4_GWAS_studies-Unnamed_49
Caption: list of all GWAS used, along with their candidate causal genes is provided in **S4 Table**  GWAS Studies.(XLSX)  Click here for additional data file
Genes (7): CCND1 CTSS DDR1 NEDD9 PLXNB2 SPG7 TNS3

Column: pcbi.1009806.s015.xlsx-Table_S4_GWAS_studies-Unnamed_50
Caption: list of all GWAS used, along with their candidate causal genes is provided in **S4 Table**  GWAS Studies.(XLSX)  Click here for additional data file
Genes (7): CTLA4 CUX2 GMDS GNL1 HLA-DRA MICA SMAD6

Column: pcbi.1009806.s015.xlsx-Table_S4_GWAS_studies-Unnamed_51
Caption: list of all GWAS used, along with their candidate causal genes is provided in **S4 Table**  GWAS Studies.(XLSX)  Click here for additional data file
Genes (8): AGER BTN2A1 ETV6 FMN1 HLA-G SLC45A2 VEGFA ZBTB10

Column: pcbi.1009806.s015.xlsx-Table_S4_GWAS_studies-Unnamed_52
Caption: list of all GWAS used, along with their candidate causal genes is provided in **S4 Table**  GWAS Studies.(XLSX)  Click here for additional data file
Genes (8): CEP43 CRTC3 FBRSL1 GABBR1 HSPA1B RTEL1 TENT5A TERT

Column: pcbi.1009806.s015.xlsx-Table_S4_GWAS_studies-Unnamed_53
Caption: list of all GWAS used, along with their candidate causal genes is provided in **S4 Table**  GWAS Studies.(XLSX)  Click here for additional data file
Genes (7): AIF1 BOC HLA-DPA1 IRX4 MRPS30 OR14J1 SPMIP7

Column: pcbi.1009806.s015.xlsx-Table_S4_GWAS_studies-Unnamed_54
Caption: list of all GWAS used, along with their candidate causal genes is provided in **S4 Table**  GWAS Studies.(XLSX)  Click here for additional data file
Genes (7): ARRDC3 GGCX GPX4 HLA-B MCCD1 OR2J2 SLC22A3

Column: pcbi.1009806.s015.xlsx-Table_S4_GWAS_studies-Unnamed_55
Caption: list of all GWAS used, along with their candidate causal genes is provided in **S4 Table**  GWAS Studies.(XLSX)  Click here for additional data file
Genes (7): CCDC88B CUX1 EHBP1 MICA SHROOM2 SUB1 TRIM27

Column: pcbi.1009806.s015.xlsx-Table_S4_GWAS_studies-Unnamed_56
Caption: list of all GWAS used, along with their candidate causal genes is provided in **S4 Table**  GWAS Studies.(XLSX)  Click here for additional data file
Genes (6): CCHCR1 EIF3H GPR183 OTX1 PDE4D TRIM26

Column: pcbi.1009806.s015.xlsx-Table_S4_GWAS_studies-Unnamed_57
Caption: list of all GWAS used, along with their candidate causal genes is provided in **S4 Table**  GWAS Studies.(XLSX)  Click here for additional data file
Genes (6): DLX2 EFEMP2 MLPH POU5F1B TCF7L2 ZSCAN31

Column: pcbi.1009806.s015.xlsx-Table_S4_GWAS_studies-Unnamed_58
Caption: list of all GWAS used, along with their candidate causal genes is provided in **S4 Table**  GWAS Studies.(XLSX)  Click here for additional data file
Genes (6): CFL1 CYP17A1 HLA-DOB HLA-DPB1 NOL10 TRAK2

Column: pcbi.1009806.s015.xlsx-Table_S4_GWAS_studies-Unnamed_59
Caption: list of all GWAS used, along with their candidate causal genes is provided in **S4 Table**  GWAS Studies.(XLSX)  Click here for additional data file
Genes (6): ASH1L BNC2 CABLES2 HLA-B RPP21 THADA

Column: pcbi.1009806.s015.xlsx-Table_S4_GWAS_studies-Unnamed_60
Caption: list of all GWAS used, along with their candidate causal genes is provided in **S4 Table**  GWAS Studies.(XLSX)  Click here for additional data file
Genes (6): CD160 CYP2A6 ETV3 EXO1 POU2AF2 RTEL1

Column: pcbi.1009806.s015.xlsx-Table_S4_GWAS_studies-Unnamed_61
Caption: list of all GWAS used, along with their candidate causal genes is provided in **S4 Table**  GWAS Studies.(XLSX)  Click here for additional data file
Genes (6): MUC22 RAB29 RCC2 SLC22A31 TNP1 VTI1A

Column: pcbi.1009806.s015.xlsx-Table_S4_GWAS_studies-Unnamed_62
Caption: list of all GWAS used, along with their candidate causal genes is provided in **S4 Table**  GWAS Studies.(XLSX)  Click here for additional data file
Genes (6): DCLRE1B H2BC17 KLF7 MUC22 SLC25A28 TSPYL5

Column: pcbi.1009806.s015.xlsx-Table_S4_GWAS_studies-Unnamed_63
Caption: list of all GWAS used, along with their candidate causal genes is provided in **S4 Table**  GWAS Studies.(XLSX)  Click here for additional data file
Genes (6): DNMT3A H2AC12 MSMB PPP1R21 RIPK4 VAMP8

Column: pcbi.1009806.s015.xlsx-Table_S4_GWAS_studies-Unnamed_64
Caption: list of all GWAS used, along with their candidate causal genes is provided in **S4 Table**  GWAS Studies.(XLSX)  Click here for additional data file
Genes (5): ARMC2 COLEC10 HHIP KANSL1 LINC02210-CRHR1

Column: pcbi.1009806.s015.xlsx-Table_S4_GWAS_studies-Unnamed_65
Caption: list of all GWAS used, along with their candidate causal genes is provided in **S4 Table**  GWAS Studies.(XLSX)  Click here for additional data file
Genes (5): CCDC170 HNF1B KRT5 RAD23B TERT
